Source: Rummagene, which extracts columns of genes from supplementary tables. Genes are given as human symbols even where the study used another organism, and not in the table's order.

Genes (47): CALR CAMK1 CD19 CD72 CD83 CTSH DDIT4 DHRS9 DNAJC10 ERP44 EVL FCRLA FERMT3 FKBP2 HLA-A HLA-B HLA-C HLA-DQA1 HLA-DQA2 HLA-DQB1 HLA-DRB1 HLA-DRB5 HLA-E HSPA5 HVCN1 ICAM3 IFI30 ITGB2 KLHL6 LAT2 LCK LMO2 LPXN MARCKSL1 MTMR14 PDIA3 PDIA6 PLD4 PLEK POU2F2 PTPN6 RNASET2 SERPINA9 SIAH2 SYNGR2 SYTL1 VASP
Column: JEM_20200483_TableS2.xlsx-Table_S2-Unnamed_1
Caption: yellow to low (0, blue) confidence values. See also Fig. S2, Table S1, and **Table S2**  (related to Fig. 2) shows the differential expression gene lists obtained from the analysis of GC B cells in G0-G1 and used in the GSEA reported in Fig. S2, B–D  Click here for additional data file

Genes (64): AICDA ANK1 ARLN BACH2 BLK BLOC1S6 CD27 CHMP7 CLEC2D CLMB CXCR4 CXXC5 DCAF12 DYNLL1 EVI2B EZR FOXP1 GADD45B GCSAM GMFG GNG7 HNRNPA1L3 HRK IFT57 IL4R ISG20 JCHAIN KMT2A LSM10 LTB MCUB MME NEIL1 ORAI2 PCLAF PIM1 PIM2 POU2AF1 PPP2R5C PRKCB PVRIG RBBP7 RBM38 RCSD1 RGCC RUBCNL S100A10 SEC14L1 SH3TC1 SLC2A5 SLC30A4 SNTA1 SNX2 SRSF9 ST14 SUGCT SUSD3 TAGAP TCL1A TLE5 TMEM156 TPD52 TUBA4A YPEL3
Column: JEM_20200483_TableS2.xlsx-Table_S2-Unnamed_2

Genes (49): ABRACL ARPC5L BCL2A1 CALR CAMK1 CD22 CD48 CD53 CD72 CD83 DDIT4 DHRS9 DNAJC10 DUSP2 FERMT3 GMDS HLA-C HLA-DPA1 HLA-DQA1 HLA-DQB1 HLA-DRB1 HLA-DRB5 HLA-E HOPX ICAM3 IER2 IFI30 IRAG2 ITGB2 KLHL6 LCK LCP1 LMO2 MARCKSL1 MS4A1 NANS NFKBIA PAG1 PDIA3 PDIA4 PDIA6 PHF6 PLD4 PLEK PTPN6 RGS10 SERPINA9 SYNGR2 VASP
Column: JEM_20200483_TableS2.xlsx-Table_S2-Unnamed_3

Genes (39): AICDA ARLN ATP5ME CETN2 CHD9 COX6A1 COX8A GMFG H2AZ2 HIGD2A HMGB2 ISG20 LAMTOR5 LSM10 LSM7 MZT2A MZT2B NDUFA1 NDUFA2 PCLAF PFDN4 PPP2R5C PTTG1 RGCC RPS26 RSL24D1 S100A10 SEM1 SLC2A5 SNRNP27 SNRPE STMN1 SUGCT SUSD3 SYNE2 TBCA TOMM6 UQCR10 USP34
Column: JEM_20200483_TableS2.xlsx-Table_S2-Unnamed_4

Genes (109): ACAP1 ACTR3 ARF6 ARPC1B ARPC2 ARPC4 ARPC5 ATF6B ATP6V1G1 BASP1 BTG1 BTG2 CALR CAP1 CBFB CCDC69 CCNG1 CCNI CD180 CD22 CD53 CD72 CD83 CMPK1 CMTM6 CNN2 COTL1 CSK CTSH CTSZ CYB561A3 DDIT4 DHRS9 EEF2 EIF2S3 ERP44 EVL FCRLA FOXN3 GDI2 GGA2 GMDS HERPUD1 HLA-A HLA-C HLA-DOA HLA-DPA1 HLA-DPB1 HLA-DQA1 HLA-DQA2 HLA-DQB1 HLA-DRB1 HLA-DRB5 HLA-E HMGA1 HOPX HTR3A HVCN1 ICAM3 IER2 IFI30 IKZF1 IRAG2 IRF8 ITGB2 KLHL6 LAT2 LCK LCP1 LMO2 MAPK1IP1L MARCKSL1 MEF2B METAP2 MS4A1 MT-CO1 MTMR14 PAG1 PDIA3 PIP4K2A PLEK POLR2J3 POU2F2 PRKCB PRPSAP2 PTPN6 RAC2 RFTN1 RNASET2 SERPINA9 SIAH2 SNX22 STK17B SWAP70 SYNGR2 SYPL1 TACC1 TAPBP TERF2IP TLR10 TMEM123 TNFAIP8 TNFRSF13C TPP1 TSC22D3 USF2 VASP ZBTB20 ZFP36L1
Column: JEM_20200483_TableS2.xlsx-Table_S2-Unnamed_5

Genes (45): ABI1 ALOX5AP C12orf75 CCDC69 CD180 CD24 CD27 CDCA7L CSK DCAF12 DRAM2 EML6 FAM107B FCRLA GGA2 GSN HCST HDAC1 HMCES ISG20 JCHAIN LCK LTB LYL1 MEF2B METAP2 PLCG2 PLEKHF2 PPP1CC PPP1R14B PPP1R18 PRKCB PTPN6 QRSL1 SEMA4A SERPINA9 SIT1 SLA SMARCB1 SPIB SUSD3 TCL1A TKT VPREB3 ZNF581
Column: JEM_20200483_TableS2.xlsx-Table_S2-Unnamed_6

Genes (42): ARID5B ATP8A1 BCL2A1 CAMK1 CCDC144A CD83 CHLSN CIITA DHRS9 DUSP2 EBI3 ERP44 EYA3 FAM3C FYTTD1 GMDS GPR137B HLA-A HLA-DMB HLA-DPB1 HLA-DQB1 HLA-DRB1 HLA-DRB5 HOPX HSP90B1 IL2RG LIMS1 LMO4 LYPLAL1 NFKBIA PARP14 PHF6 PIP4K2A PLEK POLR2J3 RPL22L1 SCIMP SGK1 STAG3 SUB1 THOC2 XBP1
Column: JEM_20200483_TableS2.xlsx-Table_S2-Unnamed_7

Genes (38): ANKRD49 ATP5IF1 ATP5MF ATRX CAMK1 CD52 CHCHD10 COPS9 CRIP1 DBI DHRS9 ELL3 GCHFR HLA-DQA1 HLA-DQB1 ID3 IFI30 KGD4 LIMS2 MEF2C MS4A1 MYL12A N4BP2L2 NDUFA1 NDUFB1 NDUFB3 RGS13 ROMO1 RPL31 RPS26 SELENOH SNRPG SS18L2 TMA7 TMEM107 TOMM7 VPREB3 ZNF277
Column: JEM_20200483_TableS2.xlsx-Table_S2-Unnamed_8

Genes (80): ARF6 ARPC4 BCL7A BLK BTG1 BTG2 CCDC69 CCNI CD38 CD40 CELF1 CHMP4B CHMP7 CMTM6 CSDE1 CTSZ CXCR4 CXXC5 DEK DSTN EEF2 EIF3D EIF3L EIF4B EIF4G2 EIF4H EVL EZR FOXP1 GDI2 H4C3 HADHA HERPUD1 HNRNPA1L3 HNRNPA3 HNRNPD IL4R IRF8 KHDRBS1 LMO2 LRRFIP1 MT-ATP6 MT-CO1 MT-ND1 MT-ND5 MTDH ORAI2 PABPN1 POLR2J3 POU2F2 PPP1CC PRKCB RAC1 RAD23B RBM38 RCSD1 REL RHOH RIPOR2 SEL1L3 SEPTIN9 SIAH2 SNX2 SPIB SRRM2 SUSD3 TAPBP TKT TMBIM6 TMED2 TNFRSF13C UBE2D2 UBE2E1 VAMP2 VOPP1 WASF2 WDR1 YWHAQ ZFP36L1 ZFP36L2
Column: JEM_20200483_TableS2.xlsx-Table_S2-Unnamed_9

Genes (31): BCL2A1 CAMK1 CD83 EIF2S3 FCRL2 FCRL3 FGD6 GMDS HLA-DQB1 HOPX ICAM3 IMPDH2 KLHL6 LETMD1 LMO2 LNPEP MT-CO1 MT-ND5 NFKBIE NT5C3A OGA PABPC4 PIP4K2A PNRC1 POU2F2 RGS10 RPS4Y1 SIGLEC10 TNRC6B TRIM38 ZBTB20
Column: JEM_20200483_TableS2.xlsx-Table_S2-Unnamed_10

Genes (47): ACTR2 AICDA CALM1 CCND3 CXCR4 CYBA DBI DBNL EVI2B EWSR1 EZR GADD45B H2AZ2 HMCES HNRNPF HNRNPK IL4R ISG20 JCHAIN LAMTOR5 LSM10 LTB MYL12B MZB1 NEIL1 PGK1 PPIB PSMA4 PSMA7 PSMB6 PTP4A2 PVRIG RBX1 S100A10 SNRPB2 SNX2 SRSF7 SRSF9 SUGCT TAGLN2 TCL1A TPD52 UBC UBE2J1 UBE2N WDR1 YWHAB
Column: JEM_20200483_TableS2.xlsx-Table_S2-Unnamed_11

Genes (49): ACP5 ANXA6 APOBEC3C ARHGAP9 BANK1 CALHM6 CD180 CD19 CD24 CD72 CNN2 CR2 CSK DDIT4 GPX1 HCST HLA-DQB1 HLA-DRB5 HLA-E HVCN1 ICAM3 IER2 IFI30 IFITM1 IFITM2 IFNGR1 ISG15 ITGB2 LDHA LMO2 LST1 LTB LYL1 NEIL1 PDLIM1 PPP1R18 PSMB9 PTPN6 RAC2 RASGRP2 RNASET2 SIPA1 SIT1 SMIM14 SYTL1 TAGLN2 TBC1D10C TLR10 WDR1
Column: JEM_20200483_TableS2.xlsx-Table_S2-Unnamed_12

Genes (45): ACADM ACY3 AIM2 ALDH2 ANP32B ARL5A BLOC1S6 CAMK1 CCDC144A CCNG1 CD27 CD38 CXCR4 DSTN EIF3A ERP44 EYA3 FGD6 FOXP1 GCSAM GPR160 HERPUD1 HOPX IFT57 JCHAIN LPP LYPLAL1 MDFIC METAP2 PDIA4 PSIP1 RAD23A RGS13 RNGTT RPRD1B SERPINA9 SLC30A4 SMC3 SNTA1 SPINK2 STMN1 SYBU TNFRSF17 TSTD1 VEZT
Column: JEM_20200483_TableS2.xlsx-Table_S2-Unnamed_13

Genes (48): ALOX5 CAMK1 CCDC144A CD180 CD22 CD53 CPNE3 DHRS9 DNAJC10 ERP44 FCRLA FOXN3 GMDS GPR160 GPR18 HLA-DMB HLA-DPA1 HLA-DPB1 HLA-DQA1 HLA-DQB1 HLA-DRB1 HLA-DRB5 HLA-E HMCES IRAG2 KLHL6 LAT2 LCK LMO2 LPP LY86 MARCKSL1 MBD4 MS4A1 MTMR14 PAG1 PHF6 PIP4K2A PLD4 RPRD1B S1PR2 SCIMP SERPINA9 SIAH2 SMIM14 SNX22 VNN2 VPREB3
Column: JEM_20200483_TableS2.xlsx-Table_S2-Unnamed_14

Genes (47): ARLN ATP5MF BIK CALM1 CD24 CXXC5 EEF1B2 EIF5A FABP5 FOXP1 GMFG GTF3A H2AZ2 HNRNPA1L3 HSPD1 HSPE1 JCHAIN LSM7 MICOS10 NDUFB9 NME1 NME2 NOP10 ORAI2 PCLAF PIM1 RBM38 ROMO1 RUBCNL SARAF SEC61G SEM1 SH3TC1 SLIRP SNRPD1 SNRPE SNRPF SRSF3 SRSF7 STMN1 SUB1 SUSD3 TAGLN2 TBCA TLE5 TOMM22 TOMM5
Column: JEM_20200483_TableS2.xlsx-Table_S2-Unnamed_15

Genes (86): ABCF1 ABRACL ARID4B ARID5B ARPC5L BCAR3 BCL2A1 BIK BIRC3 BTG2 BTN2A2 CALR CAMK1 CCDC144A CD83 CIITA CMTM6 DHRS9 DUSP2 EBI3 EGR2 EIF5A ERP44 FAM3C FERMT3 FKBP2 FYTTD1 GMDS GPR160 HACD2 HERPUD1 HIVEP3 HLA-A HLA-DQB1 HLA-DRB1 HLA-DRB5 HOPX IER2 IFI30 IGSF10 IL21R IL2RG IL4I1 ITGB2 JUNB LCK LMO2 LYSMD2 MAP3K8 MDFIC MED12L MKNK2 MTMR14 NAB2 NFKB1 NFKB2 NFKBIA OTULIN PDIA4 PDIA6 PHF6 PIM3 PIP4K2A PLEK PTPN6 RAB3GAP2 RANBP2 REL RELB RGS16 RHOG RRAS2 SCIMP SDCBP SERPINA9 SLC38A1 SMS SWAP70 SYNGR2 TACC1 TGFB1 TMEM123 TRAF4 VASP ZFAND6 ZFP36L1
Column: JEM_20200483_TableS2.xlsx-Table_S2-Unnamed_16

Genes (44): ABI3 AICDA ARLN BCL7A CALHM6 CD24 CD27 CD38 CLEC2D CXCR4 DYNLL1 ELL3 EVI2B FAM107B FOXP1 GCSAM GNG7 IFI16 IFT57 ISG20 ITGB1 JCHAIN LSM10 LSP1 MCUB MZB1 ORAI2 PCLAF PIM2 PPP1CC PTPN18 QRSL1 RPS27L RUBCNL SEC14L1 SMARCB1 SNTA1 SUGCT SUSD3 TCL1A TKT TMEM156 TNFRSF17 TPD52
Column: JEM_20200483_TableS2.xlsx-Table_S2-Unnamed_17

Genes (267): ABCE1 ABRACL ADSL AHCY AHSA1 AIMP2 AK2 AK6 AKR1A1 AMD1 APEX1 APRT ATIC ATP1B3 ATP5MC1 BANF1 BATF BCL2A1 BID BIK BIRC3 BOP1 BUD23 BZW2 C1QBP C8orf33 CALR CCDC28B CCDC85B CCT2 CCT3 CCT5 CCT6A CCT7 CD83 CDK4 CKS2 CMSS1 CNBP COA4 CYC1 CYCS DAZAP1 DCAF13 DCTPP1 DCUN1D5 DDX18 DDX21 DDX24 DDX27 DDX39A DKC1 DNAJA1 DNAJA2 DNLZ DNPH1 DUSP2 EBI3 EBNA1BP2 EEF1E1 EIF1AX EIF3B EIF3J EIF4A1 EIF4A3 EIF5A EIF5AL1 EIF5B EIF6 EMG1 ENO1 ESF1 EXOSC5 EXOSC7 FABP5 FAM174C FARSA FBL FCRL5 FUS FYTTD1 G3BP1 GADD45GIP1 GFUS GMDS GNL3 GPATCH4 GPX4 GSPT1 GTF3A GTF3C6 GTPBP4 HLA-DQB1 HLA-DRB5 HNRNPAB HNRNPDL HNRNPF HOPX HSP90AA1 HSP90AB1 HSP90B1 HSPA5 HSPA8 HSPA9 HSPD1 HSPE1 IER2 IFI30 IFRD2 ILF2 ILF3 IMPDH2 ISOC2 JTB LCP1 LDHA LMO2 LPCAT1 LYAR MAT2A MCOLN2 MCRIP2 MICOS10 MIF MPHOSPH6 MRPL12 MRPL14 MRPL20 MRPL24 MRPL27 MRPL3 MRPL4 MRPS12 MRPS23 MRPS26 MRPS7 MRTO4 MT-ND5 MTHFD2 MYC NAA10 NAA20 NDUFAF8 NDUFS6 NFKBIA NFKBIE NHP2 NIFK NME1 NME2 NOLC1 NOP16 NOP56 NOP58 NPM3 NUCLEOLIN NUDC NUTF2 ODC1 OTULIN PA2G4 PABPC4 PAICS PAK1IP1 PARK7 PDCD5 PDHA1 PDIA3 PDIA6 PGAM1 PGK1 PHB1 PIM3 PKM PLEK PNO1 POLD2 POLR1C POLR2E POLR2K POLR2L POMP PPA1 PPAN PPP1R14B PRDX1 PRDX6 PRELID1 PRMT1 PSMA6 PSMA7 PSME2 PSME3 PTGES2 PTGES3 PTPN6 QTRT1 RAN RANBP1 RGS10 RNH1 RNPS1 RPF2 RPL22L1 RRP1 RRP15 RRP7A RRS1 RSL1D1 SEC61B SEMA7A SERBP1 SET SFPQ SLC25A39 SLC38A1 SLIRP SMS SNRPA1 SNRPB SNRPD1 SNRPE SPIB SRI SRM SRRM2 SRSF10 SRSF2 SRSF6 SRSF7 SSB SSBP1 SSR4 STRAP SUB1 SYNCRIP SYNGR2 TAGLN2 TESC TGFB1 TIMM10 TIMM13 TIMM8B TM2D3 TMA16 TMEM147 TMX1 TOMM40 TOMM5 TOMM6 TPI1 TRAF4 TRAP1 TRMT1 TUBA1B TUBB TUFM TXN VASP VDAC1 VOPP1 WDR43 WDR46 WDR74 ZFP36L1 ZNF593 ZNRD2
Column: JEM_20200483_TableS2.xlsx-Table_S2-Unnamed_18

Genes (47): AICDA ALOX5 ALOX5AP ARLN BCL7A BLOC1S6 CD27 CD38 CD81 CXCR4 CYTIP DAAM1 ELL3 EVI2B FAM107B GCSAM GGA2 GLIPR1 GMFG GNG7 H1-10 HMCES ISG20 JCHAIN LPP LSM10 LTB LY86 MBD4 MX1 NEIL1 POLD4 POU2AF1 PTPN18 RNGTT SMIM14 SNTA1 STK17B SUGCT SUSD3 TCEA1 TCL1A TMEM156 TPD52 UBE2J1 VPREB3 YPEL3
Column: JEM_20200483_TableS2.xlsx-Table_S2-Unnamed_19

Genes (118): ACAP1 ACP5 ANXA2 ANXA6 AP1S2 ARHGAP15 ARHGAP9 ARL6IP5 BANK1 BHLHE41 BTN3A2 CAPG CARD16 CASP1 CASP4 CCDC32 CCDC50 CCR6 CD44 CD47 CD48 CD69 CELF2 CHD2 CLIC1 CMPK1 CRIP1 CTSS CXCR4 CXXC1 DDAH2 DDIT4 DRAM2 DRAP1 EML4 EMP3 EPSTI1 EVI2A FAAP20 FCMR FLNA FXYD5 GAPT GMFG GPR183 GPR34 GPX1 HLA-A HLA-C HLA-E ICAM3 IFI16 IFI6 IFITM1 IFITM2 IFNGR1 IGFLR1 IL16 IRF1 IRF7 IRF9 ISG15 ITM2B LBH LITAF LY6E MARCKS MPHOSPH8 MSN MT2A MTPN MYH9 NMI NT5C3A NUDT4 OAS1 PARP14 PARP9 PARVB PDLIM1 PHACTR1 PKIG PLP2 PLSCR1 PRKCB PSAP PSMB9 PTPN1 PYCARD RAB24 RASGRP2 RHOF RIPOR2 RNASET2 RNF213 S100A11 S100A4 S100A6 S1PR4 SARAF SELL SH3BP5 SP110 SP140 SSR4 STAT1 SUB1 TGFB1 TLE5 TNFRSF13B TRIM22 TXNIP TYMP UBE2L6 VAMP5 VIM WARS1 ZFP36L2
Column: JEM_20200483_TableS2.xlsx-Table_S2-Unnamed_20

Genes (165): ACTR3 ACY3 ADA AICDA ANP32B ARL2BP ASB13 ATP5F1A ATP5IF1 ATP5ME ATP5MGL ATP5PF BASP1 BCAS4 BCL7A BIRC3 BLOC1S6 BRWD1 CAMK1 CCDC69 CCDC88A CCM2 CCNI CCT4 CCT8 CD22 CD27 CD38 CD40 CD79B CD81 CHCHD10 CHLSN COXFA4 CPM CSTB DAAM1 DCAF12 DEF8 DNAJC10 DTX1 E2F5 EIF4H ELL3 ERP44 EZR FAM3C FCRLA FGD6 GCHFR GCSAM GGA2 GMDS GPR160 GRHPR GSTP1 H2AZ1 HDAC1 HERPUD1 HLA-DOB HMCES HMGN1 HMGN2 HNRNPA3 HNRNPC HNRNPM HSPA4 HYPK IL4R IRAG2 IRF8 ITGAE JCHAIN KLHL6 LBR LCK LCP1 LMO2 LPP LYPLAL1 MARCKSL1 MBD4 MDM4 MEF2B METAP2 MME MRPL51 MTMR14 MYO1E NANS NDUFB3 NEIL1 NSMCE1 ODC1 OGG1 P2RX5 PARP1 PDIA4 PHF6 POLD4 POU2AF1 PPP2CA PRDX1 PRDX3 PRKCD PRPSAP2 PSIP1 PTP4A2 PTTG1 QPCT RBBP4 RBM6 RFC1 RFTN1 RGS13 ROMO1 RPRD1B RRAS2 RSL24D1 S1PR2 SEC14L1 SEC62 SEL1L3 SELENOT SEMA4A SERPINA9 SH3KBP1 SIAH2 SIT1 SLC25A5 SLIRP SMARCB1 SMDT1 SMIM14 SMIM20 SNAP23 SNRPD1 SOD1 SPATS2 SPCS2 SRSF3 SRSF9 STAG3 STRBP SUGCT SUSD3 SWAP70 SYNE2 SYPL1 SYVN1 TCEA1 TCL1A TERF2IP TMEM123 TMT1A TOX TPD52 TUFM UBE2J1 VEZT VMA22 VNN2 VPREB3 WIPF1 YWHAE
Column: JEM_20200483_TableS2.xlsx-Table_S2-Unnamed_21

Genes (399): ABRACL ACADVL ADAM28 ADI1 AKAP9 AKR1A1 ALG5 ANAPC11 ANAPC5 ANTKMT ANXA2 ANXA5 ANXA6 ANXA7 ARF1 ARF4 ARFGAP3 ARID3A ARL1 ARMCX3 ATP5IF1 ATP5MC1 ATP6AP2 ATP6V0B ATP6V0C ATP6V0E1 ATP6V1F AUP1 AURKAIP1 AZIN1 B4GALT3 BAG1 BET1 BHLHE41 BIK BLNK BSG BST2 BTG2 C12orf57 C18orf32 C19orf53 CALR CALU CANX CCDC167 CCDC88A CCM2 CCNC CD38 CD46 CD63 CD9 CDK2AP2 CHD2 CHPF CHST12 CHST2 CISD2 CKAP4 CLPTM1 CLPTM1L CMPK1 CNPY2 COMMD3 COPB2 COPE COPG1 COPZ1 COX7A2 COX7B COX8A CREB3 CRELD2 CREM CRIP1 CSF2RB CTSD CUTA CYCS DAD1 DDOST DENND6B DERL1 DERL2 DERL3 DESI1 DHRS9 DNAJB11 DNAJB9 DNAJC1 DNAJC3 DNPH1 DSTN DUSP22 EDEM1 EDEM2 EDF1 EIF5 EIF5B ELL2 ELOC EMC7 ENTPD1 ERGIC2 ERGIC3 ERH ERLEC1 ERP29 EVI2A FAM174C FAM3C FAM89B FCRL5 FDPS FDX1 FIS1 FKBP11 FKBP2 FRZB FTL GADD45A GALNT1 GEMIN7 GET3 GHITM GLCCI1 GLRX GMPPA GMPPB GNG5 GNL3 GOLGA4 GOLGB1 GORASP2 GPR137B GPR183 GRN GSTP1 GUK1 H1-2 H2AC6 HAX1 HDLBP HERPUD1 HLA-A HLA-C HM13 HNRNPR HSD17B8 HSP90B1 HSPA13 HSPA5 IDH2 IER3IP1 IFI27L2 IFNAR2 IGFLR1 IL10RA ILF2 INSIG2 IRF1 IRF4 ISCU ITM2B ITPR2 JCHAIN JTB JUNB KCNK6 KDELR1 KDELR2 KLF13 KRT10 KRTCAP2 LAPTM4A LARP1B LIME1 LITAF LMAN1 LMAN2 LMO4 LRPAP1 LRRC59 MAGT1 MAN2B1 MANF MCL1 MCUR1 MEI1 MESD MGAT2 MLEC MORF4L2 MPC1 MPG MRPL3 MRPL33 MRPL36 MRPL40 MRPL55 MRPS12 MRPS14 MRPS24 MRPS31 MT1X MTDH MYDGF MZB1 NANS NBDY NDUFA11 NDUFA3 NDUFA6 NDUFA7 NDUFAB1 NDUFAF3 NDUFB11 NDUFB4 NDUFB6 NDUFB7 NDUFC2 NDUFS5 NIPA2 NME1 NOP10 NPC2 NSRP1 NT5C3A NUDT22 NUS1 OSTC P4HB PABPC4 PAGR1 PAPSS1 PCED1B PDCD5 PDIA3 PDIA4 PDIA6 PDXK PGRMC2 PHACTR1 PIGT PIM2 PLPP5 PNOC POU2AF1 PPIB PRDM1 PRDX1 PRDX4 PRDX5 PREB PSAP PSMA1 PSMA3 PSMA5 PSMC3 PSMD8 PSME1 PSME2 PTGES3 PTPN1 PTPN7 RAB1A RABAC1 RASSF6 RBBP6 REEP5 REPIN1 REXO2 RGS1 RGS13 RHEB RNF181 RNF7 RNH1 RPN1 RPN2 RPS27L RPS6KB2 RRBP1 S100A11 S1PR4 SAMSN1 SAR1B SARAF SAT1 SAT2 SBDS SCAMP2 SCAND1 SDF2L1 SDF4 SEC11C SEC13 SEC14L1 SEC22B SEC23B SEC24D SEC31A SEC61A1 SEC61B SEC61G SELENOF SELENOK SELENOM SELENOS SERP1 SF3B5 SH3GLB1 SHOC2 SLC17A9 SLC25A4 SLC35B1 SLC39A7 SLC44A1 SMAP1 SND1 SNRPN SPCS1 SPCS2 SPCS3 SQSTM1 SRA1 SRGN SRM SRP19 SRP54 SRP68 SRPRA SRPRB SSR1 SSR2 SSR3 SSR4 ST6GAL1 ST6GALNAC4 STX5 SUB1 SURF4 TCEAL8 TCF25 TCF4 TECR TFG THEMIS2 TIMM17A TM9SF3 TMBIM6 TMCO1 TMED10 TMED2 TMED5 TMED9 TMEM147 TMEM154 TMEM167A TMEM179B TMEM208 TMEM230 TMEM258 TMEM59 TNFRSF17 TRAM1 TRAPPC3 TRAPPC4 TRIB1 TSLIG1 TXN TXNDC11 TXNDC15 TXNDC5 TXNL4A TYMP UAP1 UBA5 UBALD2 UBXN4 UFC1 UFM1 UQCRQ USO1 VCP VOPP1 VPS36 WBP1 WDR33 WDR45 XBP1 YIF1A YIPF5 ZBED2 ZBP1 ZBTB38 ZFAT ZNF706
Column: JEM_20200483_TableS2.xlsx-Table_S2-Unnamed_22

Genes (103): ACTB ACTG1 AICDA ALOX5 ALOX5AP AMFR BACH2 BASP1 BCAS4 BCL11A BCL2A1 BIRC3 BLK BLOC1S2 BTG1 CD24 CD37 CD40 CD48 CD52 CD86 CNN2 CORO1A COTL1 CSK CTSZ CXCR4 CYB561A3 CYRIB DCK DEK ELL3 ESD FCRLA FNBP1 GDI2 GGA2 GGNBP2 GMDS GPR18 GPSM3 HHEX HLA-DMB HLA-DPB1 HMGA1 HMGN1 HVCN1 ID3 IL4R IRF8 LCP1 LIMD2 LMO2 LNPEP LPP LTB LY86 LYL1 LYPLAL1 LYSMD2 MARCHF1 MARCKSL1 MBD4 MCUB MDM4 MS4A1 MX1 NAP1L1 NEIL1 NR3C1 PGLS PLEKHA2 PLEKHF2 PTPRC QRSL1 RBM38 REL RFC1 RMI2 RRAS2 SERPINA9 SKAP2 SMIM14 SNAP23 SNX3 SPIB STAG3 STK17A STX7 SUGCT SWAP70 SYNGR2 SYPL1 TCL1A TMEM123 TMSB4X TNFAIP8 TNFRSF13C TPM3 UCP2 VNN2 WIPF1 ZFP36L1
Column: JEM_20200483_TableS2.xlsx-Table_S2-Unnamed_23

Genes (273): ACADVL ACSS1 ADA2 ADI1 AKAP9 AKR1A1 ALG3 ALG5 ALKBH7 ARF4 ARFGAP3 ARID3A ARMCX3 ATF6 ATP6V0B ATP6V0C B2M B4GALT3 BAG1 BCAP31 BET1L BHLHE41 BSG BST2 BTG2 BTN3A2 CALR CANX CCDC167 CCPG1 CD44 CD63 CDK2AP2 CDKN1B CFLAR CHPF CHST11 CHST12 CHST2 CIMAP1B CIRSR CISD2 CKAP4 CLPTM1L CNPY2 COPB2 COPZ1 CRELD2 CTBS CTDNEP1 CTSD CUTA CYCS DAD1 DDOST DERL1 DERL2 DERL3 DNAJB11 DNAJB9 DNAJC1 DNAJC3 DNAJC4 DPM3 DRAP1 DSTN DUSP22 EDEM2 EMC9 EMP3 ENTPD1 ERLEC1 FAM177A1 FAM89B FASTK FCRL5 FDX1 FKBP11 FKBP2 FUT8 GADD45A GALNT1 GEMIN7 GLCCI1 GLRX GMPPB GNL3 GOLGB1 GORASP2 GPR183 GPX7 GUSB H1-2 HCST HDLBP HERPUD1 HLA-A HLA-C HM13 HSD17B8 HSP90B1 HSPA13 HSPA5 IDH2 IFI6 IFITM1 IFNAR1 IFNAR2 IGFLR1 IRF1 IRF7 ISCU ITM2B JCHAIN JUN KCNK6 KDELR1 KDELR2 KLF13 KRT10 KRTCAP2 LAPTM4A LARP1B LIME1 LMAN1 LMAN2 LRPAP1 LRRC59 LY6E LY96 MAGT1 MAN2B1 MANF MCEE MEI1 MGAT1 MLEC MOGS MORF4L2 MPC1 MPHOSPH8 MRPL55 MRPS31 MYDGF MZB1 NDFIP1 NEU1 NPC2 NUCB2 OSTC P4HB PAPSS1 PDIA4 PDIA5 PDIA6 PDK1 PDXK PGM3 PIM2 PLP2 PLPP5 PNOC PPIB PPP1R2 PRDM1 PRDX2 PRDX4 PREB PSAP PSME2 RABAC1 RASSF6 REEP5 REPIN1 REXO2 RGS1 RNASEH2C RPN1 RPN2 RPS27L RPS6KB2 RRBP1 RTN3 S100A4 S100A6 S1PR4 SAMD9L SARAF SAT2 SBDS SDF2L1 SDF4 SDHA SEC11C SEC14L1 SEC24A SEC61A1 SEC61B SEC61G SEC63 SEL1L SELENOK SELENOM SELENOS SERP1 SIL1 SLC17A9 SLC33A1 SLC35B1 SLC38A10 SLC44A1 SND1 SPCS1 SPCS2 SPCS3 SPTSSA SRGN SRM SRPRA SRPRB SSR1 SSR2 SSR3 SSR4 ST6GAL1 ST6GALNAC4 SUB1 SURF4 SVIP SYNGR1 SYTL1 TCIRG1 THEMIS2 TIMCC TM9SF1 TM9SF3 TMED10 TMED2 TMED4 TMED5 TMED9 TMEM160 TMEM179B TMEM184B TMEM208 TMEM219 TMEM258 TMEM59 TP53INP1 TRAM1 TRIB1 TRIM27 TXNDC11 TXNDC15 TXNDC5 TYMP UBA5 UBXN4 UFM1 USO1 VIM VKORC1 VOPP1 VPS36 VPS51 VSIR XBP1 YIF1A YPEL3 ZBP1 ZFP36L2 ZNF22 ZNF706
Column: JEM_20200483_TableS2.xlsx-Table_S2-Unnamed_24

Genes (641): A4GALT ABI1 ABI3 ABRACL ACAP2 ACTB ACTG1 ACTR10 ACTR2 ACTR3 ACY3 AICDA AIM2 ALDOA ALOX5 ALOX5AP AMFR ANKRD13A ANP32B AP3S1 APBB1IP ARF5 ARHGAP30 ARHGDIB ARHGEF1 ARID4B ARL6IP4 ARPC1B ARPC2 ARPC3 ARPC4 ARPC5 ATP2B1 ATP5F1C ATP5F1E ATP5MC2 ATP5MF ATP5MG ATP5PB ATP6V1E1 ATP6V1G1 BACC1 BACH2 BANF1 BASP1 BAX BCAS4 BCL11A BCL2A1 BCL7A BCL7C BIN1 BIRC3 BLK BLOC1S1 BLOC1S2 BLOC1S6 BPNT1 BRK1 BTF3 BTG1 BTK BUD31 BZW1 C11orf58 CALHM6 CALM2 CAMK1 CAP1 CAPN1 CAPZA1 CAPZA2 CAPZB CAT CBX3 CCDC12 CCDC28B CCND3 CCNG2 CCNI CCT3 CCT4 CCT6A CCT8 CD180 CD19 CD22 CD24 CD2BP2 CD37 CD40 CD48 CD52 CD53 CD72 CD74 CD79B CD81 CD82 CD83 CDC42 CDCA7 CDCA7L CDV3 CELF1 CERS4 CFL1 CIAO2B CLEC2D CLTA CNIH1 CNN2 COMMD6 COMMD8 CORO1A COTL1 COX14 COX17 COX4I1 COX6B1 COX6C COX7A2L COX7C CR2 CSK CSTB CTSH CUL3 CXCR4 CYB561A3 CYBB CYRIB DAAM1 DAPP1 DAZAP1 DBI DBNL DCAF12 DCK DDT DDX27 DDX46 DEK DGUOK DMAC1 DNAJC10 DNMT1 DRAM2 EAF2 EEF1A1 EEF1D EID1 EIF2S3 EIF3D EIF3E EIF3F EIF3G EIF3H EIF3K EIF3L EIF3M EIF4A1 EIF4A2 EIF4B EIF4E2 EIF4G2 EIF6 ELL3 ELOVL5 ENO1 ESD ETFB EVL EZR FADS3 FAU FBL FCRLA FERMT3 FGD6 FIBP FKBP1A FNBP1 FYTTD1 GAPDH GCHFR GCSAM GDI2 GGA2 GGNBP2 GNG10 GPR160 GPR18 GPSM3 GRHPR GSN GTF2E2 GTF2H5 H3-3A HCLS1 HDAC1 HDIP1 HHEX HINT1 HLA-DMA HLA-DMB HLA-DOA HLA-DOB HLA-DPA1 HLA-DPB1 HLA-DQA1 HLA-DQA2 HLA-DQB1 HLA-DRA HLA-DRB1 HMCES HMGA1 HMGB1 HMGN1 HMGN2 HNRNPA1 HNRNPA1L3 HNRNPA2B1 HNRNPA3 HNRNPC HNRNPD HNRNPF HNRNPH3 HNRNPK HNRNPM HNRNPU HOPX HSP90AA1 HSP90AB1 HSPA4 HSPA8 HSPE1 HTR3A HVCN1 HYPK ID3 IFI30 IFT57 IL4R ILF3 IMPDH2 IRAG2 IRF8 ITGAE ITSN2 JPT1 KGD4 KHDRBS1 KLHL5 KLHL6 KTN1 LAMTOR5 LAPTM5 LAT2 LBH LBR LCK LCP1 LDHB LGALS9 LIMD2 LIMS1 LMO2 LNPEP LPP LPXN LSM14A LSM6 LSM7 LSM8 LTA4H LTB LY86 LYL1 LYN LYPLA1 LYPLAL1 LYSMD2 MACROH2A1 MAGOH MAP3K7CL MAP4K1 MARCHF1 MARCKSL1 MBD4 MCM5 MCUB MDM4 MEF2B METAP2 MOB1A MOB3A MRPL23 MRPL28 MRPL51 MRPS21 MS4A1 MSN MT-CO3 MTF2 MTMR14 MYL12A MYL12B MYL6 MYO1E NACA NAP1L1 NCOR2 NDUFA12 NDUFA13 NDUFB1 NDUFB8 NDUFS2 NEDD8 NEIL1 NFATC1 NFKBIA NIN NOA1 NONO NOP53 NPM1 NR3C1 NSA2 NSMCE1 NT5C NUCKS1 NUDT21 OAZ1 OAZ2 OCIAD2 ODC1 OGA OGG1 P2RX5 PABPC1 PAG1 PAPOLA PARP1 PAX5 PCBP2 PCNP PDCD6 PDGFD PFDN4 PFDN5 PFN1 PGK1 PGLS PHAX PHB2 PHF6 PIK3AP1 PIP4K2A PITPNC1 PKM PLEK PLEKHA2 PLEKHF2 PMAIP1 PMPCB PNISR PNRC2 POLD4 POLR2G POLR2J3 POU2F2 PPDPF PPIA PPM1G PPP1CA PPP1CC PPP1R14B PPP1R18 PPP2CA PPP4C PPP6R1 PRDX6 PRKAR1A PRPF38A PRPSAP2 PSIP1 PSMA7 PSMB1 PSMB10 PSMD4 PSMG2 PTMA PTPN18 PTPN6 PTPRC PTPRCAP PTRHD1 PTTG1 PVRIG PXK QRSL1 RAB4B RABGAP1L RAC1 RAC2 RACK1 RAD23A RAN RANBP2 RAP1B RBBP4 RBBP7 RBM3 RBM38 RBM8A RBMX RBX1 RCSD1 REL RFC1 RFTN1 RFX5 RFXANK RGS10 RGS13 RGS19 RHOA RHOG RHOH RIPOR2 RNPS1 RPA1 RPA3 RPL10A RPL11 RPL12 RPL13 RPL13A RPL14 RPL15 RPL17 RPL19 RPL21 RPL22 RPL23 RPL23A RPL24 RPL26 RPL27 RPL27A RPL28 RPL29 RPL30 RPL31 RPL32 RPL34 RPL35A RPL36 RPL36A RPL37 RPL37A RPL38 RPL39 RPL4 RPL5 RPL6 RPL7 RPL7A RPL8 RPL9 RPLP2 RPRD1B RPS10 RPS12 RPS13 RPS14 RPS15 RPS15A RPS16 RPS17 RPS18 RPS19 RPS2 RPS20 RPS21 RPS23 RPS24 RPS25 RPS26 RPS27 RPS27A RPS3 RPS3A RPS4Y1 RPS6 RPS7 RPS8 RPS9 RPSA RRAS2 RRP7A RSL1D1 RSL24D1 RTRAF RUBCNL S100A10 S1PR2 SCIMP SCP2 SDHC SELENOH SEM1 SEPTIN6 SEPTIN9 SERBP1 SERF2 SERPINA9 SERPINB1 SF1 SF3B6 SFPQ SGPP1 SH3BGRL SH3BGRL3 SH3KBP1 SIAH2 SIPA1 SIT1 SKAP2 SLBP SLC15A4 SLC25A3 SLC25A5 SMARCB1 SMARCC1 SMIM14 SMS SNAP23 SNAPIN SNRPB SNRPC SNRPD1 SNRPD2 SNRPE SNRPF SNU13 SNX10 SNX22 SNX3 SOCS1 SORL1 SP140 SPI1 SPIB SRP14 SRP9 SRSF1 SRSF3 SRSF5 SRSF7 SRSF9 SSNA1 ST13 STAG3 STAP1 STK17A STK40 STMP1 STRBP STX7 SUGCT SUMO2 SUPT4H1 SUSD3 SWAP70 SYF2 SYK SYNGR2 SYPL1 TADA3 TAF7 TAGAP TAGLN2 TBC1D10C TBCA TCEA1 TCL1A TKT TLR10 TMA7 TMED8 TMEM123 TMEM131L TMSB4X TNFAIP8 TNFRSF13C TOMM22 TOMM6 TPI1 TPM3 TRAPPC1 TSN TUBB TWF2 TXNL1 UBA52 UBE2A UBE2D3 UBE2E1 UBE2I UBE2L3 UBE2N UBE2R2 UBXN1 UCP2 UQCRB USP22 USP6NL UXT VAMP8 VASP VBP1 VDAC1 VEZT VMA22 VNN2 VPREB3 WAS WDR1 WIPF1 XRCC6 YBX1 YWHAB YWHAH ZBTB20 ZCCHC10 ZCCHC7 ZFAND6 ZFP36L1 ZNF581
Column: JEM_20200483_TableS2.xlsx-Table_S2-Unnamed_25

Paper: PMC7537389
